Gene lists read by software from the paper's tables and supplementary files (Rummagene). Names were converted to human gene symbols, whatever the organism studied; row order is not kept.

Genes (54): A2ML1 ACTG2 ALDH3B2 BBLN CES1 COXFA4L3 CRCT1 CRISP3 CST6 CSTA CUL3 DAPL1 ECHS1 EMP1 FAM174B FUT3 GBP6 GPX3 GSTO2 HOPX IVL KLK13 KRT13 KRT4 KRT7 KRT78 LMO7 MAB21L4 MAL MFAP4 MGST1 MYH11 NCCRP1 NIBAN2 PITX1 PPL PRSS27 RANBP9 RHCG SCGB3A1 SCNN1B SELENOP SPINT1 SPRR1A SPRR2A SPRR3 TMEM141 UBXN1 UGT1A10 UGT1A3 UGT1A6 UGT1A7 VSIG10L ZG16B
Column: oncotarget-08-84434.nxml--Gene_Symbol
Caption: methylome is uploaded at GSE71410. Hypermethylated regions in ESCC relative to normal mucosa totaled 1**2**  Down-regulated genes with promoter hyper-methylation in ESCCSCGB3A1NCCRP1FKBP1A-SDCBP2RHCGPPLPITX1PRSS27MALCES1MYH11VSIG10LGSTO2GPX3FAM174BKRT7SCNN1BCST6C15orf48RANBP9SPINT1C9orf16HOPXUBXN1TMEM141CUL3ECHS1FAM129BFUT3UGT1A10UGT1A3UGT1A6UGT1A7KRT78IVLCRCT1SPRR2AKRT4KRT13A2ML1C2orf54ZG16BCRISP3SPRR3KLK13SPRR1AGBP6MGST1ACTG2RPSAP9MFAP4LMO7DAPL1EMP1ALDH3B2CSTASEPP1

Paper: PMC5663609
